Paper: PMC13605027
Gene lists read by software from the paper's tables and supplementary files (Rummagene). Names were converted to human gene symbols, whatever the organism studied; row order is not kept.

Column: v1.xml-Table_1-Gene
Genes (8): MCEMP1 SFXN5 WDR89 RINL THBD CCL17 PRR19 RNASE2
